Paper: PMC4065264 (part 3 of 4)
Source: Rummagene, which extracts columns of genes from supplementary tables. Genes are given as human symbols even where the study used another organism, and not in the table's order.

Column: supp_g3.113.009936_TableS11.xls-Target_Corr_up-reg_miRs-Unnamed_1
Caption: Supporting Information
Genes (714): UAP1L1, SPATA20, CDH23, AADAT, DNAJC24, GLO1, ARL4D, TM4SF1, PRKAR1B, CPPED1, MTMR2, TMEM98, ANKRD40, EBP, TBC1D22B, CEP72, RNF34, DUSP19, DNAJC30, FBXO36, CDK2AP1, RUSC2, MYO1G, CFAP20, TMEM109, KCNN4, SLC39A1, FKBP8, SCAMP5, CEP85, SNX24, ZNF689, UBXN2A, UBN2, C5orf63, GATB, ANXA5, ZNF512, TIMM22, BORCS5, SLC22A23, MRPL49, AP1S1, FSTL3, ENDOD1, MRPS12, NFE2L1, CCDC43, PLPPR2, PLCD1, USP22, KIFBP, PDE4DIP, PPFIBP2, HIBCH, EMC4, INPPL1, CUL2, DBT, RPA1, RCAN3, ELOF1, CDK5, JPT2, PDGFB, ZNF554, C15orf40, LANCL1, SLC38A12, TEK, FZD7, APEH, ZDHHC9, PPP2R5D, MSANTD4, HASPIN, USO1, PDCD2, DNAJA3, RNF43, NTPCR, CFAP97, DDAH2, TM2D1, CYB561, CTNNA1, TGFB3, C18orf54, TRAPPC3, MTERF4, ENDOU, ARMC1, NAP1L4, HACL2, LYG2, PRKDC, TEN1, NDUFAF3, NHEJ1, LPIN3, TMEM218, CHST10, HOXB3, CLYBL, KLHL27, USP46, TROAP, MMS22L, RABGAP1, CADPS2, VKORC1L1, PHF20, PTK7, RSPO1, IMPA2, PCNA, SMIM1, LRRC20, TIMP4, NSL1, RCCD1, FRS3, SNX17, FABP5, GDPD5, CNST, TTC7B, LRRC71, TMEM120B, AK9, GOLM2, FBXL2, RAD1, SLC25A13, ST3GAL5, FCGRT, PLIN3, IPO11, ATG14, SLC48A1, FMO5, ZFP69, TMEM9, MVB12A, CDC45, TBCEL, USP8, NUP43, ATG10, ERI3, AP1M1, TMEM204, NUDT12, TPRN, TMEM106C, MFGE8, UQCC1, FAM199X, KCNC1, TARBP2, YEATS2, ZMYND8, TNXB, DBN1, IMMP1L, LACC1, SSB, MAP2K1, BOLA1, ARL1, DCUN1D4, MIGA2, ZNF502, PDLIM5, CD99L2, GPX7, SIRT2, NCEH1, RAB3A, TSPOAP1, NET1, PDGFRL, NUDT9, TGFB1I1, LAMA5, FGD1, POLE3, OXLD1, SLC39A9, TEX9, SLC27A4, DMAC2L, ITGB6, TXNRD1, AGO1, CACUL1, SMAD1, FAAP24, SLC31A1, SUMO3, TMEM143, PEMT, RAB30, B4GALT3, HSD17B14, EIF4EBP2, ALDH3A2, SUOX, ZNF667, CALCOCO1, SMIM13, AURKB, NOP10, NUDT13, ZNF850, LAMB1, H1-0, AHCYL2, VHLL, SRD5A1, GABPB2, IPO8, UBA5, SLC3A1, TRAF5, LATS1, RDH13, CCNB2, STAR, MAP4K3, CENPI, POLR3K, KCTD9, MARCHF2, CCDC183, PIGX, DPAGT1, DRC4, TTYH1, ACAD10, SCOC, BMPR1A, ARFIP2, GPALPP1, KIT, TLCD1, ZDHHC21, DYM, SEMA4G, SOCS4, PARP16, RHOT1, NUP133, RNF157, CENPK, TUBG1, PRMT3, MRPL34, FECH, VMA21, MYO1D, RANBP10, TCTA, ABHD5, KCNJ10, VPS26C, ELMOD2, CAPS, STAP1, PGPEP1, POGLUT3, LMAN2L, TK1, PPP1R3C, PGRMC2, B4GALT7, JTB, SPIDR, SNUPN, WWP1, PLA2G15, ARL6, LIMA1, SH3RF3, HMOX2, INO80E, GLTP, WDR54, TMEM106B, RAPGEFL1, SETD6, NCDN, USP5, KLC2, SHLD2, TUBB4A, TRAPPC6B, GGA2, RDH10, SORT1, BBS9, TRIM37, TULP4, MED7, JKAMP, UQCRC2, CAMK2A, LIMS2, UTP11, SIGMAR1, KIF3C, DOCK6, CHMP7, ZNF395, MAPK3, MBIP, LYPLAL1, TEX261, PM20D1, TMX3, HMG20A, INTS11, GFOD2, NUDT16L1, MAN2C1, TSPYL4, GCDH, PEX14, GFER, PSMD5, ALG13, RNF128, TAFAZZIN, DMD, TSLIG3A, SMAD5, RNF207, MINK1, TRIM44, CRTAM, PRRX2, PGM1, SF3A3, PDK4, CGREF1, DSTYK, PPP3CA, DIP2A, ATP6V0E2, CLBA1, CXXC5, HPS3, POLR1A, CD3D, CIAO1, BAZ1B, ATP6V0A2, NOXA1, GLCE, NR2F6, SRP9, ZSCAN12, ADM, NUCKS1, GALT, DCTN2, TRIM2, REEP4, GPAM, HIBADH, SEPTIN6, RAD51D, TSPYL2, NDC80, PKMYT1, B9D1, SEC31B, MCAM, PI4K2B, SPOCK2, PCDHA13, VGLL4, SLC35G2, CNTLN, PHC1, DCAF17, MOSPD1, TSLIG2, SGPL1, SLC38A7, PIGL, XPNPEP3, VAMP1, COQ10A, PTDSS1, ARHGAP10, ACADS, LETMD1, GOLGA1, P4HTM, MTX2, COPS4, SMCO1, PLD3, AFDN, OAZ2, SIRT3, MSH6, MTFR1L, CLIC2, PLA2G12A, FNDC4, DOLPP1, LIPA, RTF1, DUSP23, SMAD2, BTBD10, ARF5, SACM1L, PDK3, FBXO8, OCRL, TARS2, PIANP, SLC9A1, BIRC5, CAPRIN1, FAABTP, CPM, MCFD2, IYD, RAD9A, NIT2, CC2D1A, HAUS2, MAP4, GAS2, MTRES1, GRHL1, BANF1, KCNC4, GALE, ZNF48, MTURN, USH1C, HBS1L, TOMM5, FAM167A, SLC2A4RG, INVS, MAPK8IP1, GGCX, DIS3L, FGG, PHKB, TBCCD1, OSBPL5, POFUT1, CHCHD3, PFKL, ANKH, PMM1, KIAA0319L, ECT2, CXCR6, NT5M, RIC3, PEX7, NUDT19, SMIM30, ATP8B3, RINT1, ADI1, FASTKD1, EEIG2, COPZ2, HEPACAM, CDC42BPB, LARS2, B4GAT1, TUT4, RHBDL1, SGCB, WDFY2, BCL2L2, SFXN3, ANKMY2, MCAT, DNAJC27, GPT, DTWD1, GATC, C1QTNF1, RCBTB2, FTO, CYC1, PEA15, SNTA1, ASPA, PHACTR4, ZNF346, RAD54B, LEPROT, RFC5, VASN, RAB3GAP2, MAPRE3, FLNB, NDST1, HYKK, TRAPPC1, ZNF23, GINS3, ADTRP, FITM2, MEIS1, AQP3, RNF170, MTARC2, PIGN, ARHGAP18, SCN8A, ZYG11B, STRADA, CENPN, DZIP1, COMMD4, SLC16A13, PARP1, ACCS, RPS6KC1, FYTTD1, STX10, CTPS1, MIMS2, LCORL, GALM, ARHGEF3, DUS2, LNX2, GMNN, RPA3, NHLRC2, ANKRD46, TCAIM, ZFP2, CREB3L3, ITGB3BP, NAA50, NPAT, GOLGA4, DDX31, DUSP3, AGO4, HAX1, PPP2R3A, BET1, ULK2, AP1B1, MRPL58, FBXO22, KLHDC3, IP6K3, RNF135, MCRIP2, F2RL2, YARS2, DGKE, TIMM21, IPO5, MYOM1, MTBP, DCLRE1A, AGK, THEM4, RNF123, VAV3, EDC3, PPP5C, FBXW9, DIAPH3, TXNRD3, CHRNB1, TMEM128, EVI5L, MTMR10, PPARA, TACR2, DNAJC18, CHTF18, CDC7, SSRP1, POGLUT1, DECR2, PDSS2, GINS1, INTS14, SRP68, REEP5, MTMR6, TM4SF18, RPUSD1, HTATIP2, DARS2, CALD1, KLHL17, CTPS2, LIAS, ANGEL2, SLC1A3, GPC1, MFSD2A, L3HYPDH, HDDC3, MIF, TMED4, MYO1B, PLOD2, RPP40, CDAN1, TWSG1, CSTF1, UCHL3, LNP1, PLS1, C6orf120, CENPM, ACOT11, SLC25A15, FNDC5, PARG, CARNS1, WIPF3, B4GALT6, HROB, TMEM237, PEX11B, TSEN15, CDK1, QRSL1, PPIE, DUS1L, ARPC5L, VWA8, HAUS5, SLMAP, CXCR3, THAP11, YIPF7, SUV39H1, GRSF1, CHURC1, PLK4, MRPL11, HACD3, MRAS, TMEM8B, ASCC2, UGDH, CIB1, FBXO21, GAMT, NUDT22, HNRNPA1, TSPAN12, KDELR3, ACADM, ZFYVE19, REEP6, TNPO3, TMEM234, RHOC, CACFD1, CHST1, FBXO47, PKD2, CD99, IFT140, NUDC, PLXDC1, NUP93, ATXN7L3B, MBNL2, CYP2U1, TM7SF3, CYSRT1, PTGES2, NUDT2, ERAL1, NUMBL, VPS25, POMK, THRA, CCDC92, PFDN5, CDSN, UBE2D4, NXN, LDAH, SCARB2, ACTMAP, ASF1B, CDC42BPA, PON2, ACOT13, METTL14, RAB26, PPME1, CABIN1, CDIP1, BMP2, DDHD1, PIGM

Column: supp_g3.113.009936_TableS11.xls-Target_Corr_up-reg_miRs-Unnamed_2
Caption: Supporting Information
Genes (629): STX10, HYKK, POGLUT3, KLHDC3, DOCK6, GLCE, DNAJC30, ITGB3BP, PPARA, MINK1, GPAM, TROAP, TTYH1, TBCEL, WDR54, PLK4, CDC42BPB, CHRNB1, DUSP3, PSMD5, RAPGEFL1, GCDH, MYOM1, NUP43, SUMO3, IFT140, FLNB, NPEPL1, ASCC2, DBT, FBXL2, BCL2L2, ELOF1, ANKMY2, NT5M, TUBB4A, HACD3, GOLGA1, FBXO36, CEP97, TM4SF18, ARL4D, MRPL58, SUOX, SPATA20, GAS2, NUDT9, DYM, FBXO22, ARMC1, TEX261, ZNF512, PTK7, GAMT, FECH, TMEM128, TLCD1, PFKL, DCTN2, CDK5, ZFYVE19, DARS2, GINS3, ABCD3, UQCR11, RPS6KC1, FGG, USH1C, ALDH3A2, UQCRC2, MIGA2, HTATIP2, SRP9, CADPS2, KCNC1, ZNF75A, ARF5, POLE3, LIMA1, BRMS1L, IPO8, UTP11, KIT, MMS22L, NUTF2, TMX3, KIFBP, GDPD5, RDH13, DOLPP1, ESCO2, TMEM120B, B9D1, RABGAP1, NUDT12, CIB1, SMAD1, NUDT13, GRPEL2, FAAP24, LYG2, ANKRD40, ERAL1, MTX2, FCGRT, TACR2, VPS25, DUSP23, NUDT2, TSPYL2, SPOCK2, CHTF18, DNAJC27, GFER, RNF34, TRAPPC3, PPP3CA, NHEJ1, RIC3, PIGX, LATS1, TSPAN7, SAMM50, TM4SF1, PDSS2, CDC7, ITGB6, PRKDC, ZDHHC21, FAM234A, TRAPPC6B, DIS3L, PLPPR2, PRRX2, FBXO47, PHKB, ATXN7L3B, PLA2G12A, PARP1, H1-0, LEPROT, SLC16A13, CHURC1, TM2D1, INVS, ZFP69, KLC2, LIAS, CENPM, OCRL, NDUFA7, RNF43, SMAD2, ANKRD46, SGPL1, CAPNS1, GATC, FAM167A, VGLL4, RNF123, RCCD1, GATB, DCUN1D4, KLHL27, NUDT16L1, CABIN1, BMP2, EIF4EBP2, TMEM106B, COMMD8, CDC42BPA, SPIDR, SRM, PCNA, CBR4, ATP8B3, KCNJ10, PLS1, FNTB, STRADA, FRS3, PON2, ZNF554, SF3A3, BBS9, ZNF667, HPS3, GOLGA4, TMEM106C, RINT1, STMN1, KLHL17, LYPLAL1, GGA2, TBC1D22B, ARFIP2, MIF, EBP, TRIM44, AGO1, DMAC2L, CHMP7, YARS2, SLC27A4, ARHGAP18, DNAJC24, TMEM234, PIGM, NUP93, HDDC3, VWA8, ELMOD2, SLC9A1, SNTA1, FAABTP, SLC3A1, MSANTD4, ZNF395, VAV3, GPT, PEA15, NDUFAF3, ZNHIT1, SH3RF3, PLOD2, TMEM143, PDCD2, TIMP4, CAPS, SNRPF, SGCB, REEP4, INO80E, GTF2I, CREB3L3, UGDH, RPUSD1, CCNB2, RANBP10, GLTP, TNPO3, RTF1, TRAPPC1, SEC31B, NAA50, MFGE8, ZFP2, PLIN3, ZNF346, VMA22, REEP6, SSB, MCAT, PRMT3, APEH, MRPL37, NCDN, MEIS1, TRPV1, SNUPN, PEX7, PKD2, DIP2A, RNF157, KCNN4, DUSP19, YEATS2, DDAH2, LPIN3, IL11RA, CEP72, NXN, SCOC, ATP6V0E2, RANBP6, SFXN3, MYL9, CENPI, COPZ2, BORCS5, DBN1, FAM199X, GOLM2, PLCD1, HOXB3, VAPB, MEA1, TRAF5, MRPL34, AADAT, SLC25A51, HAUS2, ZYG11B, CISD1, CHCHD3, SORT1, TEN1, DMD, GTF2H5, MFSD2A, CEP85, SLC48A1, UBE2V1, DZIP1, JKAMP, ANKH, UBXN2A, SETMAR, ERI3, PFDN5, ZDHHC9, MTARC2, RAD9A, HAUS5, ATG14, SLC22A23, TSPOAP1, SCAMP5, USO1, AGK, IPO11, HMG20A, CC2D1A, ABHD5, AP1S1, MYO1B, CUL2, CPPED1, SACM1L, MBIP, ARPC5L, COQ10A, MAP2K1, ULK2, DNAJA3, EVI5L, PHC1, AURKB, PARP16, TTC7B, WDFY2, ZMYND8, GRSF1, C1QTNF1, PGM1, PAQR3, TARBP2, SERBP1, HAX1, MYO1G, CPM, DCAF17, VMA21, AP1M1, CDAN1, CENPK, TM7SF3, LACC1, GFOD2, TMX4, RUMY1, DYNLL2, DPAGT1, TUT4, BET1, TSPAN12, PAIP1, HIBADH, SSRP1, B4GALT3, TIMM22, THAP11, UBA5, DUS2, NHLRC2, DIAPH3, LIMS2, RDM1, RPA3, AK3, CD99, PLXDC1, TEK, DDT, FNDC5, RNF170, ZNF19, POLR3K, COPS4, GALM, TMEM218, FYTTD1, SLC35G2, PSMD9, SETD6, RFC5, SEMA4G, ENDOU, DUSP7, RHBDL1, USP22, MCRIP2, SLMAP, NDC80, PA2G4, VPS26C, COMMD4, HSD17B14, VKORC1L1, WWP1, CTPS2, UBE4B, ACADM, BACE1, FGD1, NUDT22, GALT, PPP1R3C, NUCKS1, NPAT, GRHL1, RAB30, GMNN, TMEM204, HMOX2, GLO1, MAP4, PRKAR1B, PTDSS1, RDH10, FSTL3, SLC31A1, RPA1, DUSP14, MTMR10, VMAC, DECR2, CYB561, CDC45, FITM2, RPS25, CHST1, SNX24, BTBD10, ARHGEF3, TRIM2, TCTA, EMC4, DTWD1, BIRC5, CCDC92, RAD54B, FABP5, NET1, LNP1, FASTKD1, LNX2, CXCR3, CHST10, ARL6, TWSG1, SLC25A13, ATP6V0A2, FBXO8, UCHL3, STAR, B4GALT6, CDK1, CD3D, DNAJC18, TK1, UQCC2, AFDN, PFN2, SCN8A, JTB, USP5, ASF1B, MVB12A, THRA, SLC38A7, TMEM237, KIF3C, SNX17, KDELR3, ZSCAN12, TULP4, ZNF689, IYD, MAP4K3, BANF1, SIRT3, CCDC43, PIGN, TSEN15, ARHGAP10, TIMCC, CDH23, HIBCH, CAMK2A, MTBP, CXXC5, BAZ1B, EEIG2, PLD3, MRAS, FBXO21, CSTF1, AK9, TNXB, GINS1, RAD1, CLIC2, INPPL1, NAT1, MRPS12, FMO5, HEPACAM, NUDC, HAUS4, TMEM109, MAPK3, RCAN3, IFT70A, MRPL11, OXLD1, USP46, AGO4, DCLRE1A, MOSPD1, NCEH1, F2RL2, PPFIBP2, TOMM5, SLC2A4RG, SOD1, CYB5A, HNRNPA1, LAMB1, FTO, RAB3A, TPD52L2, POFUT1, CNTLN, RHOC, NFE2L1, ENDOD1, PGRMC2, IMPA2, CXCR6, ANGEL2, ORMDL1, RAD51D, LAMA5, WIPF3, SIGMAR1, CMPK1, PMM1, NSL1, AHCYL2, SCARB2, MBNL2, GPX7, TMEM231, SRP68, PHACTR4, NUMBL, OSBPL5, DGKE, KCNC4, PDGFB, TMED4, PLA2G15, BOLA1, LMAN2L, NR2F6, MTMR6, SLC1A3, TUBG1, DSTYK, SRD5A1, GPC1, ACOT13, GGCX, SOCS4, NOP10, CLYBL, TPRN, CIAO1, STAP1, RCBTB2, LCORL, UAP1L1, PEX11B, PPME1, CTPS1, PIGL, KCTD9, GABPB2, TGFB1I1, TXNRD1, CDK2AP1, PDK3, MAPRE3, MCAM, SLC25A15, PHF20, AQP3, ADI1, B4GALT7, SLC39A1, CRTAM, KIAA0319L, P4HTM, CYC1, IMMP1L, USP8, TGFB3, LRRC20, RAB26, ARL1, CGREF1, GALE, TARS2, TSPYL4, PDE4DIP, RAB3GAP2, NDST1, POGLUT1

Column: supp_g3.113.009936_TableS11.xls-Target_Corr_down-reg_miRs-Unnamed_1
Caption: Supporting Information
Genes (820): MAFG, PNKD, PBX2, FUBP1, NFE2L2, RRN3, CDKN1A, NAPG, SEMA4D, CDC42SE1, TAPBPL, UCN, LRP10, RUBCNL, SBNO2, WWP2, MKNK1, NUDCD3, KMT2E, JOSD1, CHD4, RBM23, STX7, XKR8, RBM12, GAB3, PWP2, WDR82, ALKBH3, PLCG2, INSIG1, DDX5, PGAM5, VPS26A, SLC35E3, LYST, NCBP2, PPP1R18, NUP50, MPHOSPH8, TFB1M, H2AJ, SENP2, FZD1, NAA60, SLC25A25, FAR1, SLC20A1, DIRAS3, MAN2A2, TYK2, TAP1, ADRM1, SPX, RAP2B, EIF4G2, BECN1, TNFSF9, UBE3C, SUPT6H, TRMT13, BRF1, WDR20, ABTB1, SLC35E1, JARID2, DGAT2, ADGRE5, ATP1B4, IL1A, ABCA6, SCARA5, ARRDC1, SIDT2, CDA, IRF5, ANKRD13A, SARS1, NDUFB2, EMILIN2, RAB3D, LLGL1, MPP1, CLK2, SERPINE1, LAMP1, DCPS, TMEM87A, VEGFA, IFNAR2, MAFF, TFE3, GTF2H1, NR1I2, REXO4, TRABD, RAB5A, KLF10, ENPP4, BCLAF3, IFNGR1, NLGN3, ARF1, RALGDS, MIEF1, MIER1, QRICH1, SYPL1, SON, IRAK4, LIMK2, ZDHHC17, SNF8, KAT5, PSTPIP2, HDAC1, DRAM1, CORO6, CMTR1, FOSB, ZNF341, PARP11, PISD, YWHAB, TM9SF3, DDR2, ALPK2, TLE3, SHC1, SPATA2, TRAF7, SECISBP2, TLR2, IFI44L, TMEM255A, TNS1, P2RY13, ITGB7, NAIF1, EID2, ZFYVE1, DDX6, RB1, STX4, SLC34A1, AMPD2, CALR, CXCL13, CHMP2A, PITPNB, ELOVL1, ARPC5, CHMP1A, RNF20, ENSA, DRAXIN, SHISA5, BIRC3, ATP2A2, ERAP2, DELE1, KIAA1191, ZC3H15, STXBP1, DDX39A, SRRD, EFTUD2, IFNAR1, MVD, PCGF5, SGK1, SEZ6, PKNOX1, SLC10A1, SNX18, FUS, NAB2, SC5D, CD72, NGF, NRBF2, CFTR, TMEM268, SEH1L, RNF4, STK10, MBOAT7, PPP6R3, COG3, SEC61A2, SUSD1, SLC35A5, SLC2A1, OSTF1, SYNJ2BP, HNRNPU, SPATA13, RHBDD1, ZFYVE27, BLOC1S5, PIK3AP1, COPZ1, INTS4, PPP1R8, AGER, TAB2, DTX1, EIF4H, IPO9, THY1, QTMAN, LAP3, HSD3B7, MTMR3, SRSF6, ST6GALNAC4, CCDC137, FBRS, DKC1, FBXL17, PCSK7, IQGAP1, SUPT4H1, SPRING1, PACSIN2, UBE2D1, GJB2, POLR3A, FBXL14, GNAT2, USF1, STK4, ZNF34, VWA3B, DHX8, FOXS1, KCNJ2, ELL2, FBXL5, GNB1, STK38L, ZNF784, ZSWIM7, ARRDC2, OAZ1, CD81, DOP1B, TLK2, IER2, RTF2, ZFP36, B4GALT1, IRAG1, BATF, CYTH4, VPS9D1, CCDC112, FGD4, TMEM52B, YRDC, DIABLO, RNF144B, SLC46A2, BCAR3, NDE1, PIGH, ANKRD49, CXCL16, MST1R, THOC6, CMTM6, PTBP1, F3, ITFG2, SCYL3, TSSC4, ARRDC4, ZRANB1, SLC16A3, RAB8B, ADAM19, ZFAND2A, BTG2, STX5, CHLSN, JAK1, SF1, DNM2, CSNK1G3, SHE, DPH1, IFITM5, ADPGK, NDEL1, TRADD, LHFPL4, PDE4B, AP5Z1, IL2RG, APRT, SPI1, GUCD1, VTI1A, MMGT1, PTPN1, BAZ2A, INTS6, ARHGEF11, RAB8A, RGS16, UBE2I, MAP2K4, KCNE4, RNF5, GBA2, DUSP1, FOS, WDR77, NR2C2AP, RAB31, MXD1, MFAP1, SWT1, AKAP7, WDR3, ANKFY1, MRTO4, MDM4, KLHL2, CSNK1D, BCL2L11, ACVR1B, MTCH2, CTDSP2, ZDHHC20, SNX9, EOGT, SH3TC1, SELPLG, SDF2, TMEM140, TBC1D14, IRAK1, TMEM81, NFKBIE, HNRNPD, EDEM1, MED22, WIPF1, FMR1, SLC11A1, DCAF11, TMBIM1, CHD1, FNBP1, CD14, CD47, CD5, EGLN2, IKBKB, PTMS, GPATCH3, PLEKHM2, WDR45B, RAB40C, CHI3L1, CDKN2AIP, MAPK13, SNX10, CREBL2, TRPS1, NR1I3, OPALIN, TCF12, CHERP, SFN, SIPA1, PITPNM1, CXCL10, DDX55, SQLE, AOAH, HLX, UBL3, EIPR1, GALNT2, SMARCD2, TSPAN13, PHC2, C5AR1, PAPOLA, RCHY1, RELT, COX19, CD82, CASTOR1, ERAP1, ID2, NUPR1, MYNN, DYSF, UNK, GJC1, SLC8B1, EVA1C, TMEM50A, FSCN1, ORAI2, EDRF1, WAPL, DNAJC13, EFHD2, HSD17B12, TNIP1, NMI, WSB2, CREBZF, RND1, LTO1, AKIRIN1, GPR4, EMD, RING1, MIA3, CCDC90B, SBDS, FMNL3, WDR4, MRPL52, RRAGC, NRAS, TMEM115, ATRN, CBX6, INTS9, VPS54, AKAP10, MRPL54, SMARCA5, CNP, SFPQ, DCAF12, PFKFB3, SLC1A5, DGCR8, TRIR, NUDCD1, HM13, GOLPH3, RNF149, VPS4B, ATG4B, HOXC9, TMEM38A, AZI2, SLC45A4, EEIG1, BHLHE40, CREB1, DENND3, OSTM1, GNPTG, JUN, TIMP1, NXF1, SMIM3, GRINA, ESRRA, WDR44, NRIP3, RO60, RPH3A, RNF166, ERLIN1, COQ10B, AIF1, DDIT4, SNAI1, GGA3, CCNDBP1, ITPRID2, RASA3, KLF4, TMEM119, MARCHF3, EIF2B5, FADD, LTA, RNF2, RBCK1, PYM1, IRGC, RNF114, RHOB, GARIN4, MYO9B, PDCL, OTUB2, TNF, HMCES, MFSD6L, ATF1, L3MBTL3, PTGS2, CHST15, FLOT1, SNW1, SYNC, GALC, PANK3, FEM1A, G0S2, RNF11, URGCP, TP53, TBC1D1, DDX19A, SLC30A7, STARD3, PSTPIP1, CYBB, AGTRAP, ZNF148, EDN1, FXYD5, PDPN, MIER2, RAB5IF, HCFC2, ZBTB44, GMIP, CDS2, SZRD1, SIRT1, CDC40, COTL1, LFNG, DPYD, JMJD1C, XBP1, ANTXR2, SF3B1, ELMO2, MAP3K11, GMEB2, ZUP1, USP24, ACTR2, HAAO, GOLGA7, PDE2A, AP1AR, TJAP1, KHDC4, FAR2, MTMR7, MON1B, ATAD2B, METTL1, BRAF, ST3GAL3, CDKN1B, BIN3, SPRY1, MCRS1, PLEKHG3, REEP3, STAT3, PTGES, MYRFL, PDXDC1, LAMP2, FAM107B, AGO2, PRPF18, MSMO1, MOCS3, UBE2L6, TRANK1, SOBP, NCBP1, CNNM4, IL10, LPAR3, CNOT2, NUDT1, TMUB2, KEAP1, C5AR2, FOSL2, FOXRED1, SS18L1, PRPF38A, TRIB1, CCL20, YY1, MTSS1, ITGA5, GLYR1, KHNYN, MAP2K3, VAT1L, CIRBP, HCLS1, RAP1A, ZFAND3, NRN1, ECE1, FAM131A, SMG7, BAG6, PARD6G, TMEM106A, HBEGF, RNF126, RAB5C, TMEM168, ANKRD28, EHD4, TNFSF8, MEF2D, SPTLC2, CUEDC1, CSTF2, M6PR, ARL14EP, SMG5, WHR1, LTB4R, RNF185, SUDS3, GNG4, CAPZA1, P2RY2, POP1, SKAP2, ASH1L, SMG6, TMEM250, PHKG1, SLA, TTC14, SPTSSA, PRDM1, UBE2D2, ARHGAP35, PTPN9, C9orf78, PRKACB, PRKAB1, CHD2, GPX3, RPRD1B, SEC23A, SLC35A2, CEP350, RIOK3, TSPYL1, TARS1, PPP1R16B, SLC25A29, RANBP2, ARL6IP6, LYSMD1, VCL, ZFP36L1, STK17A, TDG, SLAMF8, DIP2B, ARAP3, CACHD1, SCARB1, ELOVL5, TREM1, MXI1, PPP1R11, WFIKKN2, HYAL2, ASAP1, ZDHHC18, SLC4A7, TOE1, IRF1, AGFG1, FAM167B, SP2, BLCAP, STRN3, TTC19, SDCBP, GTPBP2, CLK3, ZNF263, MSN, RNF121, ADAM8, PANK4, PLEKHB2, AMFR, ARCN1, C3AR1, USB1, ZBP1, PAM, PGS1, UBTD1, MOB3C, ZC3H12A, TMEM198, WASF2, MOB1A, DUSP2, UPK3B, DAZAP2, NECAP1, SLC25A44, COPS8, RNF220, AMD1, CLEC10A, SLC26A6, PIP5K1A, OAF, KYNU, MPDU1, FRMD4A, CSNK1G1, S100A9, SMG1, ZMYM5, SLC6A2, LIPE, PUS1, TASL, CTDSP1, RSAD2, SLC38A2, PUM1, TAPBP, ARHGAP17, BATF3, UBE2A, CD33, PTAFR, HMGCR, GTPBP1, RAB37, TRAF1, ANKRD22, ARHGEF2, SLAMF7, CCDC186, BLZF1, KLHL8, KCTD20, ARID5A, MREG, RBBP5, RAB35, ZNF385A, CISH, SERPINB9, GDA, BTG1, DDN, ESS2, BRF2, CYP51A1, CHRNE, PRDX6, DAPP1, ELL, AHCYL1, MYD88, IL1RN, ABCA3, LTBR, ITM2C, GNAI2, TGM2, CDR2, SLC7A5, CLCN7, ZGPAT, TSKU, RSPRY1, IL1B, CRTC2, HMGCS1, PDCD1, GMFB, PSMB8, APOBR, EPC2, LGALS3BP, LITAF, MAPKAPK3, CHST12, TOX4, CASP8, LAMTOR3, FBXO39, DPF2, NOD2, GRWD1, ADRB3, MAP3K7, RAP1GAP, PCMTD1, CCDC97, SCN4B, LRPAP1, PIAS1, SOAT1, TM2D2, ACAP2, FRMD4B, STAT2, CLIP1

Column: supp_g3.113.009936_TableS11.xls-Target_Corr_down-reg_miRs-Unnamed_2
Caption: Supporting Information
Genes (721): BTG1, SLC25A25, CDKN1A, PSMB8, OSTF1, EFTUD2, MBOAT7, TLR2, MIA, IER2, REXO4, STARD3, UBE2D2, ZGPAT, PLEKHM2, CSNK1D, PSTPIP2, FBRS, P2RY2, GDA, SNF8, ACAP2, CCDC137, LRP10, ESS2, EGLN3, CCL20, GRINA, SLC34A1, GNAT2, VAT1L, S100A9, PRPF38A, ZNF263, ARF1, STAT2, RCHY1, MIEF1, RNF114, DCP1A, DTX2, SLC1A5, ABTB1, CDR2, TSPYL1, NR1I2, HMGCS1, MCL1, JUN, CLIP1, ECE1, CASP8, FOSB, SNX18, CALR, ALPK2, LPAR3, WDR20, GTPBP1, PLEKHB2, AIF1, CFL1, NLGN3, CHD1, APRT, PIAS1, KCTD20, FCGR3A, TSSC4, PACSIN2, PBX2, JMJD1C, PYM1, IFITM5, SCN4B, SCARA5, MAP3K7, POP1, FAM32A, SGK3, MPDU1, CREBL2, F3, BRAF, HNRNPD, L3MBTL3, FOS, PYCR2, ST3GAL3, BHLHE40, SDCBP, TM2D2, C3AR1, ESRRA, ZNF148, INSIG1, JOSD1, PISD, KMT2E, FTSJ1, CYTH4, SPATA13, RNF220, AMD1, ZFYVE1, CHMP2A, GALC, KEAP1, RPRD1B, GNPTG, MFAP1, RIOK3, POLR3A, INTS6, ELL2, DKC1, HNRNPU, GBP4, NCBP1, TM9SF3, GPX3, PCGF5, RAP1GAP, ELOVL5, CTDSP1, CLK3, SLC6A9, PPP4R3B, ZFYVE27, IRF5, MVD, AGTRAP, DPF2, SUSD1, PTMA, CYBB, STX7, MSMO1, SF1, MCRS1, NUDT1, PDXDC1, NUDCD3, TMEM38A, RNF149, ANKFY1, RBM12, MXI1, ENPP4, EIF2B5, INTS4, FUS, MRPL52, HSD17B12, SLC46A2, MOB1A, ATG4B, QTMAN, SMG1, MPHOSPH8, STX4, NRBF2, FEM1A, FRMD4B, PPP1R18, NOD2, VPS4B, SPRY1, ITFG2, FZD1, LGALS9, CHERP, CDKN1B, SIRT1, ITM2C, FAR1, TRAF7, BATF, PIK3AP1, SLC2A3, BIN3, FMR1, TRANK1, DHX8, NGF, YRDC, RRN3, PITPNA, LTBR, PUS1, RSAD2, FADD, TOE1, VTI1A, TSKU, RNF126, SIPA1, GNAI2, RND1, LTA, TMEM50A, SFN, SLAMF7, MYNN, UPK3B, BTG2, DOP1B, TMEM106A, SMARCD2, PWP2, GARIN4, CD72, TTC19, SPTLC2, HLX, SUPT6H, SEC61A2, ARHGAP35, SLC45A4, ZFP36L1, ATP2A2, MICU1, AKAP10, NRAS, ZFAND2A, ZC3H15, EEF2, AKIRIN1, FBXO39, AGER, HNRNPK, MAPKAPK3, CCDC97, SF3B1, TRADD, PSTPIP1, TP53, FSCN1, CCL3, NRN1, KLHL8, COPZ1, SCARB1, KAT5, ORAI2, RRAGC, PDCL, ELOVL1, PLEKHG3, QRICH1, FAR2, AGO2, MAP2K3, CYP51A1, DIABLO, TMEM115, SLC16A3, SERPINE1, MAP2K4, SCYL3, IL10RB, CNP, HBEGF, MTCH2, KLHL2, CD82, EOGT, RAP2B, CCDC112, C5AR2, TNS1, SLC11A1, MST1R, SEH1L, ZNF341, ZMYM5, EHD4, GPATCH3, IL1A, MYO9B, UBE3C, P2RY13, KLF4, BCL2L11, PRPF18, GTF2H1, KHNYN, MXD1, NAA60, TAPBP, GAB3, PHKG1, KCNE4, NR1I3, CDS2, GMFB, AZI2, TTC14, ST6GALNAC2, PRDX6, TMEM140, MOB3C, RHOB, RNF20, LAT, GOLGA7, CXCL16, SLC35E1, TREM1, STX6, TAP1, BRF2, SMG6, NFKBIE, UBE2I, NAB2, GJB2, SELPLG, PLEKHO2, CNNM4, SLC38A2, ARRDC2, SPATA2, LENG8, ZDHHC17, ARHGAP17, LLGL1, M6PR, XBP1, DCPS, GOSR2, TICAM2, TARS1, OAF, CHD4, PPP1R11, RNF2, NCBP2, TJAP1, SUB1, RING1, CRTC2, URGCP, TRPS1, MEF2D, CD5, KCTD5, EDN1, ENSA, BLCAP, SLC35A5, GJC1, SLC25A44, DDIT4, GALNT2, SIRPA, PFKFB3, SFPQ, HDAC1, SLC2A1, EIF4H, SKAP2, OSTM1, TRMT13, SNRPB2, SECISBP2, SPTSSA, MREG, SLC6A2, RAB8A, PPP2R5A, CORO6, IRAK4, SYNC, CHMP1A, SLA, PITPNM1, PPP1R16B, ATF1, GNG4, AP5Z1, ARAP3, TLE3, RPL21, TBC1D14, ZSWIM7, FRMD4A, RO60, PNKD, LAMTOR3, TGM2, MIER2, ATXN7L3, BIRC3, PAPOLA, CASTOR1, USF1, ARPC5, CLCN7, VWA3B, RNPS1, FOXRED1, NECAP1, XKR8, RASA4, TDG, STK4, EMD, DAZAP2, MAFG, DGAT2, ZNF385A, TRAPPC2L, CLEC10A, YY1, MIER1, TOX4, COG3, SMG5, PIP5K1A, UBTD2, TMEM170A, HM13, AGFG1, SNW1, PARP11, DIP2B, FAM167B, ACVR1B, NDUFB2, FXYD5, CXCL13, SLC20A1, SS18L1, NXF1, ARRDC1, ARHGEF11, JARID2, ZDHHC20, NAPG, CFTR, RNF166, RNF185, NDE1, EFHD2, KCNJ2, LTO1, SYMPK, RAP1A, MRTO4, ANTXR2, CDC42SE1, PGS1, DDA1, IL1B, WWP2, ADRB3, CACHD1, SC5D, PUM1, RAB40C, CSNK1G1, MOCS3, KRR1, ATP1B4, TAB2, FLOT1, UBE2D1, TRABD, WDR4, CCDC90B, SERPINB9, DDN, HCLS1, CDA, LDLR, IKBKB, TIMP1, IRF1, DENND3, WHR1, ERAP2, UBE2A, PRDM1, SLC35A2, ID2, PTPN1, C1R, TFE3, CAPZA1, IFNAR1, DAPP1, NDEL1, B4GALT1, EID2, WASF2, G0S2, CHST15, HLA-DMB, TMEM198, MAN2A2, SLC25A29, HAAO, AKAP7, RAB37, SBNO2, IL10, TRAF1, NUP188, PHF11, TMBIM4, FMNL3, IFNAR2, NAIF1, IKBKG, CLK2, IPO9, IRAG1, ZDHHC18, DTX1, IL2RG, DDX39A, LFNG, MAPK13, GNB1, SBDS, AMPD2, SHISA5, GRWD1, CREBZF, FBXL14, CISH, METTL1, YWHAB, SGK1, TNFSF9, PTPN9, PDE2A, FGD4, CMTR1, COX19, UCN, APOBR, TMEM168, ANKRD28, DIRAS3, RBBP5, GTPBP2, DCAF12, IQGAP1, RNF11, PAM, ABCA6, PHC2, MAFF, VEGFA, HCFC2, DYSF, TMED9, ZDHHC3, FNBP1, TSPAN13, ARCN1, ARRDC4, H2AJ, ITPRID2, PANK3, TMEM50B, MTSS1, LTB4R, H2AC25, RAB5C, UBTD1, PPP1R8, TNF, SOAT1, ANKRD22, ZFAND3, ANKRD49, TRIB1, FBXL17, PTBP1, CIRBP, MAP3K8, KHDC4, CD14, STK10, WAPL, WDR3, CEP350, ABCA3, LGALS3BP, TMEM87A, SLC30A7, SH3TC1, LITAF, SLC10A1, ITGB7, TMBIM1, SQLE, EGLN2, EIF1, BAZ2A, STAT3, RNASEH2B, THY1, RANBP2, ALKBH3, NRIP3, STRN3, UBE2L6, CBX6, SP2, ZRANB1, ZNF227, LAMP1, LYST, PSEN1, IRAK1, FCN2, FOSL2, ARL6IP6, CIPC, SRRD, YPEL5, REEP3, PLCG2, RSPRY1, PDCD1, LHFPL4, NUPR1, BECN1, NR2C2AP, RABGAP1L, SHC1, ADPGK, VPS26A, HSD3B7, MAPK8, UNK, PTAFR, DDX19A, TBC1D1, SUPT4H1, SDF2, ADAM8, ANKRD13A, PTMS, OPALIN, SLC8B1, LAP3, BRF1, GLYR1, TLK2, SLAMF8, RNF4, ZBP1, ATAD2B, HMGCR, SUDS3, NUDT4, RPH3A, SNX10, GPR4, CHRNE, CXCL10, PPP6R3, GOLPH3, SYPL1, SMG7, GMEB2, TMEM41B, RELT, STK38L, PCMTD1, ZNF784, COPS8, PTGES, NLK, BCAR3, IL1RN, WSB2, ABI1, H2BC21, ZBTB44, SP140L, IFI44L, MED22, RHBDD1, STX5, GABARAP, MAPK10, MPP1, ZC3H12A, SENP2, RASA3, SLC35E3, CREB1, RNF5, COTL1, PGAM5, SNX9, MMGT1, PRKAB1, VPS54, PITPNB, RUBCNL, SEMA4D, CTDSP2, MSN, STXBP1, TNIP1, ZFP36, PCSK7, ADRM1, CCL5, RGS16, PDE4B, HYAL2, NUDT3, PKNOX1

Column: supp_g3.113.009936_TableS7.xlsx-Top_20_hubs-Gene_Name
Caption: Supporting Information
Genes (20): CDKN1A, STAT3, NFKB1, MDM2, TRAF2, IKBKE, ATXN1, EP300, RELA, FYN, APP, CREBBP, BRCA1, EGR1, STAT1, SIRT1, SRC, PCLAF, JUN, GRB2

Column: supp_g3.113.009936_TableS7.xlsx-Top_20_hubs-Human_Ensembl_ID
Caption: Supporting Information
Genes (19): APP, STAT3, RELA, SRC, NFKB1, CREBBP, EGR1, EP300, PCLAF, STAT1, MDM2, FYN, CDKN1A, SIRT1, JUN, BRCA1, GRB2, TRAF2, ATXN1

Column: supp_g3.113.009936_TableS8.xlsx-CHAT_hubs-ENS
Caption: Supporting Information
Genes (793): RALBP1, PIK3CG, SDC1, STAT1, AURKB, KYNU, IL4R, CARS1, RRAS2, NDUFS2, PLEC, KAT8, SORBS3, IK, SMC4, MAP3K8, SKIL, CAMK1D, JAK2, TRIM2, BACH1, RBL1, TUBB2A, ITGA6, PLAUR, PRNP, SIRT5, TEC, FCER2, ARFIP2, TUBA1A, TOP2A, RIPK1, STAT3, MBP, MMP9, BLNK, TRAF3, RFC3, RBFOX2, UBE2D4, SRC, IPO11, FSCN1, NFKBIE, PIK3R2, TAL1, RAD18, TUBB, TNIP1, HADHB, ALDH7A1, XAF1, POLR2A, PARP11, MYCBP2, ACTB, SPP1, SERTAD1, CRKL, GMNN, SEPTIN5, CCR5, EPS8, IL1R1, IRF9, SPTBN1, SAFB2, TAGLN2, AURKA, RPS9, NMI, RIPK2, GOLGB1, RYBP, BCL2A1, HIPK2, TAB2, FUS, BHLHE40, NCKIPSD, JUNB, PIM1, F3, LRRFIP1, GCLM, BCL2L11, CD40, H1-10, LMNB1, CDC25A, EGR1, VCAN, MAFK, TNIP2, PQBP1, PLIN3, TONSL, FGR, MRPL19, MX1, TANK, CXCL8, BIRC3, MALT1, MAP2K3, PSEN1, SRP14, TGM2, PFN2, RAF1, PDLIM5, HERC1, UBE2T, CIAO1, SMC2, HIF1A, CDC20, TNPO1, PPP4C, TLR4, RAC1, ZYX, MMS22L, PGD, LYN, BIRC5, SMAD7, ATXN7L3, IL2RG, IL2RA, WDR4, RAB8B, CLSPN, MYO1D, SREBF2, FYN, NLK, CCDC88A, PTX3, SNAP29, A2M, JUN, CYLD, CCL8, MKNK1, UBR1, BATF3, TUBB3, PARP1, RFC2, PSMB8, ULK2, NCOR2, IRF2, TNFRSF11A, JAK3, IRS2, FKBP3, NFKBIB, PKP4, PFAS, PRDX2, PTPRJ, RTRAF, MYO6, TNFRSF1B, BCL6, MAP4K4, NIPSNAP2, UBASH3B, TBCD, CKS2, ITGA2B, NFKBIA, HCLS1, PIAS1, STK4, NUMBL, CDT1, SKAP2, ITGAV, RELB, PARD6G, FANCD2, DSTN, MYD88, HIC1, HIVEP1, ALOX5, TNFAIP2, NCF1, XRCC1, PALB2, CSF2RB, ATP13A2, FANCC, DDX3X, PRKCA, PARD3, PHF1, SFN, MOB1A, HLA-DRA, GADD45G, FMR1, KTN1, LATS1, TUBB4A, E2F2, TIAM1, NOD2, CCND2, NF1, GSTK1, PML, IFIT5, CASP7, PRC1, INPP5K, BID, ATP5PF, SPG21, S100B, AGO1, MARK3, BRCA2, LAT2, ALAS1, CAT, H2BC21, ISG15, TLE1, DMD, JAK1, CENPO, TUBGCP4, TPX2, CA9, CPSF7, S100A9, HES1, IRF1, MAP3K5, VDR, CSE1L, ETFA, NUF2, SP3, LNX2, TUBA4A, WRN, CUL4A, RTN4, ETV6, ARID4A, IMPDH2, PTGS2, TAF5L, SNAI1, FH, MCM5, ATG16L1, MAFB, PXN, HMGB2, NSD2, ASAP2, PPP2R5D, CDKN2AIP, TUBB6, PABPC4, IRS1, PRKCD, RASSF1, RORA, RASGRP3, BAG2, MSH6, OPTN, DICER1, IRAK1, CD82, HERPUD1, CLIP1, HIRA, MECP2, SLAMF1, AGER, DDX5, ETV1, IL10, HERC5, TK1, CREB3L3, RICTOR, CENPU, SPI1, EHD1, RPA3, GOT2, APRT, MEF2A, BCAR3, PRDX3, CYBB, DHX58, SAT1, DDR1, ARHGEF11, APEH, DAZAP2, SGO1, QKI, RALGDS, FNBP1, SMC1A, IL1RAP, RNF144B, STK3, SHMT2, SF3B1, SH3BP2, RPAP1, EZH2, KLF5, RFWD3, NUP98, AFDN, CCNA2, IFIT2, RGS14, STAT5B, TRIM35, IRAK2, ANKFY1, SLC25A4, MOV10, CREM, SORD, LRRK2, FAS, TRIM21, WWP1, RAD51, REL, MDH2, NFAT5, HDAC4, CSF3R, PTPRK, NFIL3, TNFSF14, BATF2, HDAC9, IFNAR2, ELF1, EEF1A2, TARBP2, UBE2C, CD74, LGALS3, IDO1, TSR1, NR1H2, SERPINH1, RGS2, HMGCS1, ARHGEF2, RARA, USHBP1, NFKB1, CENPH, DVL2, SDHB, TCF7L2, HADHA, SOCS3, APOE, NOS2, SNAPIN, SPRY1, RECQL5, GTF2B, CBX2, HLTF, PGM1, IL27, RNF166, RFC4, MAPK6, CD81, PDE4DIP, CFLAR, ERBIN, RAC2, LCP2, WDR77, FMNL1, CBLB, STAT6, BIRC2, TMPO, CCL20, EDN1, PDLIM7, USP36, RBBP6, UNC119, CLU, PLD2, CREB1, RIGI, CDK5, TRIP13, POU2F2, NEK6, IL1B, ASF1B, HDAC11, TNFRSF1A, SUV39H1, FLOT2, WWOX, DNM1, KAT6A, SKI, CHERP, EIF2AK2, PHC2, BCAR1, ECHS1, ZC3H13, NFIX, NDUFS1, COP1, OXCT1, S100A8, NFE2, LGALS1, IFIH1, MKI67, XRCC5, PRKAA1, PTK2B, PDHB, CCNB1, ABCD3, LIMA1, ZNF408, CKAP5, RELA, SELPLG, PIAS3, TYK2, PRIM1, PTPN2, ANK3, MRPL39, SEC24D, CDC6, UBE2B, CDK2AP1, ABI1, MED14, KSR1, DBT, PRKCE, TNFAIP3, NXF1, TPM4, FYB1, GRB2, KCTD12, ATXN10, AGO2, CAPN2, NLRX1, THRA, NUCB2, HSPA5, NDUFV1, STAT4, MAP4K1, MAPKAPK2, AIFM1, TARS1, PHGDH, DZIP3, IDE, NOTCH1, CIITA, LTBR, MDM2, CHEK1, PSMB9, CDC25B, NR4A1, ELF3, RAPGEF1, MRPL9, HSPA6, GNS, MAFG, ZFP36, INSR, CCNT1, PRDX1, DKC1, VAV1, XRN2, MARCHF7, VASP, STMN1, USP42, PTPN6, IL2RB, TRIM25, GSR, MEF2D, NASP, MED13, VEGFA, MED30, IL15, AFF4, IL23A, SERPINE1, TRIM8, TNFRSF8, CCNE1, NABP2, MAGED1, PTMS, DAB2, USP15, DDX17, TRAF5, MSH2, PRKCQ, LAMB2, PTPRC, IFNAR1, CREBBP, FOSB, GNB5, TYMS, OSGEP, SDC3, POLA1, RXRA, DDIT3, CXCR4, ATF4, PLAU, RUNX3, PNKP, NLRP3, ZBTB17, TUBB2B, ITGB5, SCMH1, ZC3H12A, DNAAF5, ECT2, SDCBP, WDHD1, BATF, PPARD, VMA21, BUB1B, TLR2, IRF7, GSN, PIAS2, STN1, IL12A, RAP1GAP, ACVR1B, RACGAP1, CD14, PELI1, EGR2, TNF, MARK2, SOCS1, SRRM2, APP, CDC25C, NHERF1, BRCA1, MAX, TFAP4, TSC22D3, AFF1, TACC3, PTPN1, UBE2L6, BRF2, RIPK3, MBIP, BRINP1, ATXN7, STAU1, DDX39B, KDM5A, SMURF1, STAT2, UBR4, IL7R, ASS1, IRAK3, MAP2, RRM1, GABARAPL1, DAXX, GMPS, USP14, OTUD4, TNIK, CCNB2, NR4A2, ANKRD28, DNM2, PSTPIP1, FOXO1, CTTN, TNFSF10, LIG4, KLF4, FANCI, PAICS, ATF3, POLR2G, SLC1A5, NDEL1, SNTA1, KAT2B, NFKB2, TTR, H1-0, MCM3, POLB, CD36, ELN, MCM10, MMP14, MCM2, THRB, TMEM62, PCBD1, NOD1, CD44, IFIT3, LDLR, FXR2, INPP5D, KLF6, ADAR, CDC23, KPNA2, PELP1, VPS37A, DFFA, IFIT1, C1QB, DYSF, PLK3, KIF11, MED15, RARG, RPA1, UQCRC2, ARRB2, ACOT13, ITGB7, SARS1, SRSF5, DDAH2, CALM1, ASXL1, TRAF1, IL12B, ATP1A1, LRSAM1, SIRT1, FOSL2, TIRAP, NCAPG, SKAP1, TUBG1, NCDN, BCL3, CDKN1A, PCGF5, DBN1, CIB1, TUFM, H1-2, BAIAP2, ETS2, TOP1, ACTA2, CD72, MCM6, PCLAF, AKAP6, ITGA5, TIPRL, PPARA, PRKCB, FHOD1, PLEKHF2, ACVR2B, CNOT7, CKS1B, FANCA, FOS, STAR, TAP1, IKBKB, SMARCAD1, PRDM1, HEXIM1, CTPS1, PRKAB1, PEBP1, ICAM1, MXD1, RUNX2, BCR, LAT, ARL6IP5, STAT5A, BRAF, CDKN1B, CALCOCO2, MRPL3, PBX2, PARK7, SRF, UBQLN4, HDAC6, RAD50, GSTP1, ABCA1, RABAC1, RCN1, ARF6, DNAJB4, PRAM1, IDH1, MTA3, MVD, PLCG2, HMMR, DLD, PNRC1, CDK1, GRK2, WARS1, GDA, NDC80, MED12, MRAS, SENP3, BACH2, MIF, EFHD2, WAS, FLT1, PPP1R15A, KPNA1, TUBA1B, HSD17B4, BTG1, RBCK1, CENPE, PSMB5, MRPL11, MAP1B, PPARG, PLS3, TRAF2, IL6, TTF2, RBPJ, ATXN1, HCK, DDX39A, SP110, PLCG1, EP300
